Paper: PMC8094491
Gene lists read by software from the paper's tables and supplementary files (Rummagene). Names were converted to human gene symbols, whatever the organism studied; row order is not kept.

Column: 13073_2021_890_MOESM2_ESM.xlsx-Table_S3-Summary-Mendelian_Randomization
Genes (18): CEACAM19, NECTIN2, PTPRJ, ZNF660, KNOP1, MADD, POLR2E, MTCH2, NUP160, C1QTNF4, CD2AP, TMEM223, APOC1, POLR2G, CLPTM1, EED, TREM2, PVR

Column: 13073_2021_890_MOESM2_ESM.xlsx-Table_S6-Colocalization_COLOC_Results
Genes (8): CD2AP, MTCH2, APOC1, EED, KNOP1, TREM2, CEACAM19, CLPTM1
